Source: Rummagene, which extracts columns of genes from supplementary tables. Genes are given as human symbols even where the study used another organism, and not in the table's order.

Genes (6): STAR, RPLP0, GHR, CYP11A1, CYP19A1, LHCGR
Column: jrd-72-5-805-s001.pdf-0-Unnamed_0

Paper: PMC13677206
